Paper: PMC10792919
Gene lists read by software from the paper's tables and supplementary files (Rummagene). Names were converted to human gene symbols, whatever the organism studied; row order is not kept.

Column: 12916_2023_Article_3175.nxml-Table_1-Symbol_ID
Genes (72): TNFRSF1B CHMP1B LAMTOR3 NAIP LAMTOR1 GSDMA FLCN LAMTOR4 CASP8 LAMTOR5 IRF2 IL1A CYCS ZBP1 APIP IRF1 TREM2 NLRP3 GZMB TP63 GSDMC MEFV IL18 GSDMB CTSG NINJ1 AIM2 DHX9 CASP4 HMGB1 BAX CHMP1A ELANE NLRP9 GSDME NLRC4 CHMP2A TLR4 RRAGC NLRP6 TP53 FNIP2 IL1B MAP3K20 DPP9 CHMP6 GSDMD CASP6 CHMP4C NLRP12 GZMA RRAGA PJVK CHMP2B CASP1 PLCG1 TNFRSF1A CHMP4A CHMP4B NOD2 LAMTOR2 CHMP5 DDX3X CFLAR CASP3 GPX4 CASP5 CHMP7 PYCARD BAK1 NLRP1 NLRP7

Column: 12916_2023_Article_3175.nxml-Table_1-Aliase_or_full_name
Genes (13): LAMTOR3 LAMTOR4 GSDME RRAGC CHMP3 RRAGA TNFRSF1B NOD2 PJVK LAMTOR5 TNFRSF1A LAMTOR1 MAP3K20

Column: 12916_2023_Article_3175.nxml-Table_1-Ensembl_ID
Genes (71): CASP3 DPP9 TNFRSF1B CHMP4C GSDME DHX9 PLCG1 GPX4 NLRP7 LAMTOR5 FNIP2 APIP CASP4 CASP8 NLRP1 TREM2 TP63 IRF2 GZMB IRF1 CHMP1B IL1B DDX3X ZBP1 TLR4 CASP6 CHMP3 CTSG CHMP2B GZMA LAMTOR3 TNFRSF1A MAP3K20 TP53 IL18 NLRP3 BAX CHMP4B PYCARD MEFV NAIP CYCS PJVK LAMTOR1 GSDMA CASP1 CHMP7 RRAGA HMGB1 NLRP12 FLCN NOD2 CFLAR CHMP5 BAK1 GSDMB CHMP2A CASP5 CHMP1A IST1 LAMTOR4 CHMP6 RRAGC AIM2 NLRP6 NLRC4 LAMTOR2 NINJ1 NLRP9 IL1A GSDMC

Column: 12916_2023_3175_MOESM1_ESM.pdf-1-DPP9
Genes (16): TNFRSF1B BAX NLRC4 NLRP1 IRF2 AIM2 TLR4 CASP1 CHMP4A GSDMD IL1B CFLAR CASP8 NLRP3 GZMA MEFV

Column: 12916_2023_3175_MOESM1_ESM.pdf-2-Unnamed_0
Genes (60): BAX RRAGC CASP8 PJVK CASP3 DPP9 LAMTOR2 GSDMB TREM2 LAMTOR5 RRAGA LAMTOR4 AIM2 MEFV CHMP2A CHMP5 APIP MAP3K20 NLRP9 DDX3X CHMP4B FNIP2 CASP4 ELANE GSDMA NOD2 IRF2 CASP6 CTSG NLRP3 CHMP1B TLR4 GZMA GSDMD IL1B CASP5 TNFRSF1B TP53 LAMTOR3 GSDMC CASP1 CHMP4C CHMP2B CHMP4A PYCARD NLRP6 ZBP1 GSDME IL1A NINJ1 GPX4 DHX9 NLRP12 TP63 CFLAR BAK1 CHMP7 NLRC4 TNFRSF1A NLRP7

Column: 12916_2023_3175_MOESM1_ESM.pdf-2-Unnamed_27
Genes (60): CHMP4A CHMP1B NLRC4 BAK1 ELANE CASP3 LAMTOR1 GZMB NOD2 LAMTOR5 CHMP5 MEFV PYCARD CHMP7 NLRP1 IRF1 GSDMB APIP TNFRSF1A TNFRSF1B ZBP1 CASP8 LAMTOR3 AIM2 DDX3X NLRP3 IL18 DPP9 GSDMA LAMTOR4 GPX4 CTSG IL1B CHMP4C HMGB1 CASP6 CHMP4B GZMA CHMP1A RRAGA DHX9 NLRP6 GSDME BAX IL1A NLRP7 CYCS CHMP2B TP53 TLR4 CHMP6 CASP1 RRAGC NINJ1 CHMP2A CASP5 GSDMD CFLAR IRF2 CASP4

Column: 12916_2023_3175_MOESM1_ESM.pdf-2-Unnamed_29
Genes (60): HMGB1 IL1A IRF2 LAMTOR1 RRAGC CASP1 CHMP1A TP53 CHMP4A GPX4 GZMA CASP4 DDX3X GSDMD CYCS ELANE CASP5 ZBP1 CHMP5 PJVK GSDME CASP3 TLR4 TREM2 DHX9 AIM2 CHMP2B IL18 NLRP7 GSDMB CHMP4B CHMP7 APIP BAK1 GSDMC TNFRSF1A NLRP6 LAMTOR4 MAP3K20 RRAGA TP63 LAMTOR2 CHMP6 GZMB MEFV DPP9 LAMTOR3 NLRP12 BAX CTSG GSDMA CASP6 FLCN PYCARD LAMTOR5 FNIP2 NLRC4 CHMP4C NLRP1 NLRP3

Column: 12916_2023_3175_MOESM1_ESM.pdf-2-PrVimPSa2r4y
Genes (54): GSDMD TP63 NINJ1 NLRP1 TNFRSF1A LAMTOR2 MAP3K20 CHMP1A APIP CHMP4A BAX NLRC4 GSDME MEFV IL1B CTSG CHMP6 LAMTOR1 HMGB1 RRAGC TP53 CASP1 LAMTOR3 FNIP2 CHMP4B CASP4 TREM2 NLRP6 CHMP4C DHX9 NLRP3 CHMP2B RRAGA DDX3X GSDMA TNFRSF1B FLCN IL18 NOD2 IL1A NLRP7 ZBP1 CFLAR LAMTOR4 PYCARD CASP8 GZMA GSDMB BAK1 NLRP9 CHMP5 PJVK PLCG1 GSDMC

Column: 12916_2023_3175_MOESM1_ESM.pdf-2-GSDMD
Genes (51): IL1B ELANE TREM2 ZBP1 FNIP2 LAMTOR2 RRAGC PJVK CASP5 AIM2 APIP PYCARD NLRP6 NAIP MAP3K20 HMGB1 PLCG1 TP63 GZMB TLR4 IRF1 CHMP5 MEFV GSDMB BAX IRF2 CHMP6 LAMTOR5 CASP1 CHMP1B NINJ1 CASP8 NLRP9 CHMP2B BAK1 CFLAR TNFRSF1B CHMP4A CYCS LAMTOR4 GSDME GPX4 CHMP4B DPP9 NLRC4 CHMP2A LAMTOR1 GZMA RRAGA NLRP7 CHMP4C

Column: 12916_2023_3175_MOESM1_ESM.pdf-49-A_PFS_1500
Genes (58): TNFRSF1A LAMTOR2 CASP6 APIP IRF1 GPX4 NLRP9 CHMP5 TLR4 NLRC4 GSDMA GSDME MEFV CASP4 CHMP6 CHMP4A MAP3K20 NOD2 CHMP7 CHMP2A CHMP2B GSDMD NAIP CFLAR PLCG1 CASP1 CTSG IL1A CYCS PJVK BAX CASP8 CASP3 LAMTOR1 NLRP7 IL1B IL18 MID1 IRF2 NLRP12 DHX9 TREM2 BAK1 GSDMB TP53 RRAGC ZBP1 TP63 LAMTOR3 RRAGA LAMTOR4 FLCN DDX3X HMGB1 ELANE CHMP4B NLRP6 NLRP1

Column: 12916_2023_3175_MOESM1_ESM.pdf-49-Unnamed_1
Genes (38): CTSG CASP4 CFLAR IL1B FNIP2 NAIP MAP3K20 BAX NLRP1 MEFV LAMTOR5 FLCN ELANE GPX4 IL1A TP63 PLCG1 DPP9 TLR4 CASP5 AIM2 IRF1 NINJ1 NLRP7 BAK1 CASP3 CASP1 TP53 ZBP1 CASP8 NOD2 CYCS APIP IL18 IRF2 NLRP9 GSDME GZMB

Column: 12916_2023_3175_MOESM1_ESM.pdf-50-Unnamed_0
Genes (10): BRAF LRP1B TTN CSMD1 MUC16 PCLO DNAH5 DNAH7 ADGRV1 PKHD1L1

Column: 12916_2023_3175_MOESM1_ESM.pdf-50-Unnamed_2
Genes (17): GZMA AIM2 NLRC4 IL18 MEFV CASP4 CASP5 IRF1 NOD2 CHMP5 NLRP3 TLR4 CASP3 CFLAR CHMP2B GSDMB GSDMD
